Gene lists read by software from the paper's tables and supplementary files (Rummagene). Names were converted to human gene symbols, whatever the organism studied; row order is not kept.

Genes (9): ZNRF3, NRXN2, CTSS, MSX2, S100A4, CCDC93, PYGM, DLAT, DDX52
Column: v1.xml-Table_2-Nearest-Gene_Symbol

Paper: PMC13508929
